Source: Rummagene, which extracts columns of genes from supplementary tables. Genes are given as human symbols even where the study used another organism, and not in the table's order.

Genes (7): SNCA, LRRK2, PGC, VDAC1, BCL2L11, PINK1, OXR1
Column: BPA-32-e13012.nxml--Target
Caption: exclusively target PD‐associated genes and impact the mitochondrial function in PD, summarized in Table **1**  MicroRNAs involved in mitochondrial dysfunction in Parkinson's diseaseSNCAVDAC1PINK1LRRK2OXR1BCL2L11PGC‐1αDJ‐1 and ParkinDJ‐1E2F1 and DP

Paper: PMC9048811
